Gene lists read by software from the paper's tables and supplementary files (Rummagene). Names were converted to human gene symbols, whatever the organism studied; row order is not kept.

Genes (33): FIGN, RPL38, OSR1, VPS13D, INTU, CCSER1, MAD2L1, RANBP17, LUZP2, DIAPH2, SESTD1, FICD, CRTC3, ARHGAP24, DUSP10, CYP51A1, PRKN, PPP3CC, NLRP5, MAGI2, RBM45, DMD, IL1RAPL2, CARD8, VWA1, CDYL2, GALNT3, OR51F1, ZFHX3, WDR72, CTSC, CCDC148, NAALADL2
Column: pone.0142007.s001.xlsx-focal_CNA_3Mb_annotat-Protein_Coding_Genes_Broad_Improved_Canine_Annotation_v1_many_is_20_protein_coding_genes
Caption: a logR2 ratio threshold of -0.40/0.40 for losses and gains, respectively (Excel worksheet #1, **S1 Table**)  Comparative genomic hybridization analysis.Contains segmentation, classification of focal vs. large alterations and gene annotation.(XLSX)  Click here for additional data file

Genes (22): SLC19A3, SEC23A, CDKN2B, HERC2, LRRD1, IQCJ-SCHIP1, TTC32, DPP10, UNC13C, TTC21B, TRAF7, TTC28, NLRP8, OTULIN, PKP4, DYNLRB2, IQGAP1, OR14C36, HMGCS2, SLC39A14, OSBPL6, CMKLR1
Column: pone.0142007.s001.xlsx-focal_CNA_3Mb_annotat-Unnamed_5

Genes (17): SGCZ, PRKRA, NRF1, TMSB15B, WSCD2, CCL20, ANKIB1, POLR3D, TRIO, LAPTM4A, TRAPPC6B, SCN9A, PKD1, ARHGAP27, HSCB, SSU72, MASP1
Column: pone.0142007.s001.xlsx-focal_CNA_3Mb_annotat-Unnamed_7

Genes (13): STRIP2, PNN, RTP4, FKBP7, TUSC3, VPS13D, SGSM1, SDC1, DAW1, SGO1, CCDC117, KYNU, TSC2
Column: pone.0142007.s001.xlsx-focal_CNA_3Mb_annotat-Unnamed_8

Genes (12): DNAH5, MSR1, PLEKHA3, GATAD1, TNFRSF1B, KAT2B, SPHKAP, OR2T6, AHCYL2, ARHGAP15, PUM2, NTHL1
Column: pone.0142007.s001.xlsx-focal_CNA_3Mb_annotat-Unnamed_9

Genes (8): CCDC141, TSPAN33, RHOB, OR2T11, SMC4, EFHB, DNER, C22orf31
Column: pone.0142007.s001.xlsx-focal_CNA_3Mb_annotat-Unnamed_12

Genes (8): CDK6, LDAH, GFER, CWC22, KPNA4, OR14I1, IRF5, RHBDD3
Column: pone.0142007.s001.xlsx-focal_CNA_3Mb_annotat-Unnamed_15

Genes (5): ATP6V1F, RNF151, B3GALNT1, RASL10A, P3H2
Column: pone.0142007.s001.xlsx-focal_CNA_3Mb_annotat-Unnamed_19

Genes (13): NELL1, FSTL5, CNTN4, MEF2C, FAT3, SLC6A15, SLC7A11, ZNF385D, TMEM126B, SORCS3, DTHD1, WHR1, SYNPR
Column: pone.0142007.s001.xlsx-large_CNA_annotat-Protein_Coding_Genes_Broad_Improved_Canine_Annotation_v1_many_is_20_protein_coding_genes; pone.0142007.s001.xlsx-clacLgGainLossAnnotat-Protein_Coding_Genes_Broad_Improved_Canine_Annotation_v1_many_is_20_protein_coding_genes

Genes (26): ARAP2, ZNF804A, MFAP3L, ANO5, TSPAN19, CNTN6, RPS24, LAPTM4B, FAM110C, DEPDC5, NAF1, KCNU1, SND1, KLHL29, FGF4, CADPS, EFR3A, PCDH18, MGAT1, ZNF496, PGR, POLD4, NRAS, DCTN3, TMEM161B, DMRTA1
Column: pone.0142007.s001.xlsx-large_CNA_annotat-Unnamed_5

Genes (23): ATAD2B, FEZF2, YWHAH, FGF19, PBX1, POLE4, CCNH, AADAT, FSIP2, IGFBP3, PKDCC, CHL1, SGO1, TEX10, ANKRD13D, ELAVL2, SLC17A6, MATN2, UNC5D, SH3YL1, SIGMAR1, ARF5, SORCS1
Column: pone.0142007.s001.xlsx-large_CNA_annotat-Unnamed_6

Genes (24): MICOS10, KAT2B, FANCF, PDIA4, RASA1, GRK2, HK2, ARHGAP42, CDKN2B, PAX4, IGFBP1, ZNF197, EML4, NOTCH2, LRRIQ1, LTO1, NUF2, DNMT1, PCDH7, HHLA1, NLRP3, CEP15, ZC3H15, GALT
Column: pone.0142007.s001.xlsx-large_CNA_annotat-Unnamed_7

Genes (24): ENO1, EDIL3, ERICH5, SLC5A4, GALNT13, COX7A2L, EZH2, RGS5, ADCY1, GAS2, CCND1, SEMA4F, ITGAV, CNTN5, PP2D1, ALX1, PTPRG, HSPE1, GCC1, KDM2A, IZUMO3, KCNQ3, NPY5R, ACP1
Column: pone.0142007.s001.xlsx-large_CNA_annotat-Unnamed_8

Genes (22): SVIP, PDE4DIP, SLC7A13, CHORDC1, CCL27, BTNL9, TMA16, ZNF800, MFSD2B, PCDH10, FZD8, FAM171B, CUL1, PGK1, RASSF9, OR2B11, M1AP, RHOD, DUSP26, RGS4, TPCN2, GTPBP6
Column: pone.0142007.s001.xlsx-large_CNA_annotat-Unnamed_9

Genes (20): TUSC1, ZSWIM2, NAALAD2, DOK1, DNAAF11, CCL19, TESMIN, CCDC190, PLCXD1, DMRTA1, KCNJ3, EFHB, WDCP, KCNT2, BAAT, POP1, GRM8, KCNG3, LRRCC1, RNF122
Column: pone.0142007.s001.xlsx-large_CNA_annotat-Unnamed_10

Genes (21): MRGPRF, ELAVL2, CALCRL, LOXL3, UBE2D3, CAAP1, MTA3, CNTN3, SHOX, DLG2, TMEM71, E2F5, HSD17B7, NIPAL2, OR2V1, MGAT4C, TTI2, CCNY, CCL21, MRPL50, GCSAML
Column: pone.0142007.s001.xlsx-large_CNA_annotat-Unnamed_11

Genes (22): POT1, CCDC90B, MRPL21, ALDOB, IFT74, TRIM41, CUL2, DQX1, TG, UAP1, ZC3H11D, NR4A2, TP53I3, OR6C4, POFUT3, IZUMO3, CSF2RA, CA1, PDZRN3, KCNS2, B3GALT2, PDIA4
Column: pone.0142007.s001.xlsx-large_CNA_annotat-Unnamed_13

Genes (19): CA3, UHMK1, PGAP4, CPT1A, LRRC19, GULP1, TLX2, RLIG1, PFN4, EZH2, ITPRIPL1, STK3, GALNTL6, SLA, GPD2, GPR37, C11orf86, RACK1, GLRX2
Column: pone.0142007.s001.xlsx-large_CNA_annotat-Unnamed_14

Genes (21): OR4L1, CUL1, CCN4, PC, RNF20, TUSC1, PCF11, CA2, OSR2, RO60, LBX2, NRG1, PARD3, SNTG2, TEK, FOLH1, CEP290, IL3RA, SH2D1B, TRIM52, NCAPH
Column: pone.0142007.s001.xlsx-large_CNA_annotat-Unnamed_15

Genes (20): GALNT5, TOP6BL, SLC25A6, PRKAB2, NDRG1, GRIN3A, PLAA, HMGB2, UCHL5, PSKH2, LSM3, TTC31, NOX4, COL5A2, TPO, CATSPERB, TMTC3, ITSN2, RAB30, VPS13B
Column: pone.0142007.s001.xlsx-large_CNA_annotat-Unnamed_16

Genes (15): TC2N, TYR, TMEM229A, SPATA46, RGS2, CYLC2, MOGS, ST3GAL1, DDIAS, ERMN, PPP6R3, IFT74, SPTBN2, NRP1, PXDN
Column: pone.0142007.s001.xlsx-large_CNA_annotat-Unnamed_17

Genes (16): FMO5, CIAO1, ITGB1, LRRC19, OLFML2B, CYTIP, WBP1, RBM4B, SAP30, FBLN5, RGS13, PRCP, GRM5, EQTN, MYT1L, SPAM1
Column: pone.0142007.s001.xlsx-large_CNA_annotat-Unnamed_18

Genes (17): RBM14, SCRG1, ACVR1C, ATF6, CHD1L, IFT74, ATP6V0D2, MOB3B, TMEM127, TRIP11, EIPR1, RTKN, ASMT, TPK1, DNAJB5, RGS1, HYAL4
Column: pone.0142007.s001.xlsx-large_CNA_annotat-Unnamed_19

Genes (17): RAB38, TEK, DUSP12, CCDC7, ACVR1, TRAPPC12, RGS21, HAND2, FAM181B, PTRHD1, WDR54, SPATA31G1, STARD7, C11orf24, RGS22, IFNK, ZFAT
Column: pone.0142007.s001.xlsx-large_CNA_annotat-Unnamed_20

Genes (14): SNRPN, FBXO8, CENPO, DHRS13, C9orf72, BCL9, WASL, VCP, RGS18, DUSP2, CPSF2, KMT5B, FCRLB, CCDC87
Column: pone.0142007.s001.xlsx-large_CNA_annotat-Unnamed_21

Genes (16): CTSF, FCRLA, RNASEH1, BRINP3, SLC24A4, NOBOX, LMOD2, PIGO, ASMTL, ACP6, LINGO2, FBXO43, KHDRBS3, DCTN1, ADCY3, CHKA
Column: pone.0142007.s001.xlsx-large_CNA_annotat-Unnamed_22

Genes (14): ALLC, IFNK, GPAT2, TOPORS, LGMN, FAM135B, CCDC148, FLT4, CPNE3, UNC13B, GLRA3, MOB1A, POMC, SDHC
Column: pone.0142007.s001.xlsx-large_CNA_annotat-Unnamed_25

Genes (16): CNBD1, TET3, KCNIP3, USH2A, ALDH3B2, OR2A2, PKP4, CHGA, DEFB131A, LINGO2, CNOT6, SOX11, MPZ, RNF19A, CD160, ELAPOR2
Column: pone.0142007.s001.xlsx-large_CNA_annotat-Unnamed_27

Genes (16): MRPL11, OR2A14, ITPK1, DMTF1, CD99, DAPL1, DTNB, DGUOK, ANKRD62, RUSC2, RNF115, GFPT2, PCP4L1, COL22A1, TBX10, PROM2
Column: pone.0142007.s001.xlsx-large_CNA_annotat-Unnamed_28

Genes (15): ZNF2, NDUFV1, TOMM40L, POLR3C, OR2A25, SLC29A2, TRAPPC9, MMP16, ANKRD46, GYG2, MAPK9, ASXL2, TOPORS, TANC1, TMEM215
Column: pone.0142007.s001.xlsx-large_CNA_annotat-Unnamed_30

Genes (13): CROT, KIF3C, WDSUB1, RAB18, NDUFS2, OR2A5, RASGEF1C, APTX, ARSD, RSAD2, SNX31, CHRAC1, NUDT17
Column: pone.0142007.s001.xlsx-large_CNA_annotat-Unnamed_31

Genes (15): TESK1, BRMS1, PABPC1, GSTP1, RNF130, RAB10, BAZ2B, RNF144A, ARSH, OR6B1, ABCB4, ZNF514, PIAS3, AGO2, ADAMTS4
Column: pone.0142007.s001.xlsx-large_CNA_annotat-Unnamed_32

Genes (13): CABP2, YWHAZ, CD72, SMU1, B4GALT3, PTK2, MRPS5, TBC1D9B, GAREM2, RIN1, KATNB1, ANKRD35, RIPK2
Column: pone.0142007.s001.xlsx-large_CNA_annotat-Unnamed_33

Genes (17): DEDD, DBF4, ANKRD34A, DENND3, TCAF1, NPHP1, TPRKB, GRHL2, PLA2R1, BAG1, YIF1A, ADGRF3, KIDINS220, SQSTM1, AIP, RNF38, PRKX
Column: pone.0142007.s001.xlsx-large_CNA_annotat-Unnamed_36

Genes (15): SLC45A4, DECR1, CA9, SELENOI, CNIH2, ADAM22, ITGB6, SPINK4, MBOAT2, NCALD, NIT1, NAT8, TMEM134, POLR3GL, TCAF2
Column: pone.0142007.s001.xlsx-large_CNA_annotat-Unnamed_37

Genes (13): ALMS1, TXNIP, DRC1, CABP4, TPM2, CALB1, ASAP2, TAS2R41, SRI, CHMP5, PFDN2, YME1L1, BUB1
Column: pone.0142007.s001.xlsx-large_CNA_annotat-Unnamed_38

Genes (14): ZNF280B, TLN1, STEAP4, OTOF, ITGB1BP1, ACOXL, AQP7, GPR152, TMEM64, HJV, GPR20, KLC2, KLHDC9, RBMS1
Column: pone.0142007.s001.xlsx-large_CNA_annotat-Unnamed_39

Genes (15): CREB3, ACBD5, PTP4A3, EGR4, NFX1, CIMIP2C, PRAME, MGAT4B, NECTIN4, PPP1CA, NECAB1, RRM2B, TAS2R16, CPSF3, PACS1
Column: pone.0142007.s001.xlsx-large_CNA_annotat-Unnamed_40

Genes (15): TANK, ABI1, BCL2L11, GBA2, RPS6KB2, EPHA1, SF3B2, UBR5, LTC4S, IAH1, FBXO41, CIB4, PIP4P2, ARHGAP30, AQP3
Column: pone.0142007.s001.xlsx-large_CNA_annotat-Unnamed_41

Genes (13): FCGR1A, UBE2R2, CANX, CENPA, CATSPER1, PDSS1, RAD9A, PUDP, ANAPC1, MSMP, TSNARE1, LRRC69, FAM131B
Column: pone.0142007.s001.xlsx-large_CNA_annotat-Unnamed_43

Genes (12): PRADC1, TMEM139, BANF1, CLCF1, DPYSL5, CBY3, NPR2, MERTK, TAF1B, SLC26A7, ODF1, ADGRB1
Column: pone.0142007.s001.xlsx-large_CNA_annotat-Unnamed_44

Genes (15): GRHL1, H4C3, TMEM87B, UBAP2, MAPRE3, RUNX1T1, PSMD14, SPAG8, KLF10, EIF1AD, APBB1IP, CD244, STS, POLD4, SMYD5
Column: pone.0142007.s001.xlsx-large_CNA_annotat-Unnamed_45

Genes (14): TAS2R40, TBR1, SART1, GAD2, FBLN7, TMEM214, LY9, RUFY1, AZIN1, HINT2, DCAF12, KLF11, NOTO, ANKRD13D
Column: pone.0142007.s001.xlsx-large_CNA_annotat-Unnamed_46

Genes (15): DPP4, ADAMTS2, H2AC19, AGBL5, ZC3H6, ATP6V1C1, GPR158, KDM2A, FAM221B, THEM6, KIF24, PIP, PNPLA4, CD48, SFXN5
Column: pone.0142007.s001.xlsx-large_CNA_annotat-Unnamed_48

Genes (13): THNSL1, SV2A, C11orf68, NUDT2, BAALC, EMX1, ZNF354C, EMILIN1, SLURP1, RHOD, GCG, ANOS1, TMEM8B
Column: pone.0142007.s001.xlsx-large_CNA_annotat-Unnamed_49

Genes (12): OR6V1, LYPD2, ENKUR, TTL, FAP, OR13J1, GRM6, MYORG, CD84, KHK, FOSL1, NCOR2
Column: pone.0142007.s001.xlsx-large_CNA_annotat-Unnamed_50

Genes (12): DAD1, IFIH1, POLR1B, ZNF454, FAM219A, HRCT1, PRTFDC1, CGREF1, H2AC20, CCDC85B, LYNX1, SPR
Column: pone.0142007.s001.xlsx-large_CNA_annotat-Unnamed_51

Genes (14): CTHRC1, DNAI1, SLC20A1, PREB, ARHGAP21, SLAMF6, CTSW, CYP26B1, SOFU1, MTMR11, OXA1L, HPCAL1, ZNF354B, RSPH14
Column: pone.0142007.s001.xlsx-large_CNA_annotat-Unnamed_53

Genes (15): VANGL2, TCF23, ODC1, GNAZ, LY6E, VPS45, OR1G1, DYSF, SLC25A32, GCA, SLC7A7, TRPV6, DCTN3, EFEMP2, C11orf86
Column: pone.0142007.s001.xlsx-large_CNA_annotat-Unnamed_54

Genes (13): DCAF13, KIAA1217, CKAP2L, KCNH7, PLEKHO1, EPHB6, ZNF638, NHLH1, MUS81, PC, SLC5A6, NOL10, RAB36
Column: pone.0142007.s001.xlsx-large_CNA_annotat-Unnamed_55

Genes (10): NCSTN, RIMS2, LY6H, TOP6BL, CAD, NAGK, ATP6V1C2, ANP32E, MRPL52, OTUD1
Column: pone.0142007.s001.xlsx-large_CNA_annotat-Unnamed_56

Genes (12): FIGN, SNX32, C10orf67, DCSTAMP, RPA3, BCR, CA14, COPA, SLC30A3, GPIHBP1, SPTBN2, PAIP2B
Column: pone.0142007.s001.xlsx-large_CNA_annotat-Unnamed_57

Genes (9): RECK, PTF1A, APH1A, RBM4B, GRB14, REM2, DNAJC5G, DPYS, PEX19
Column: pone.0142007.s001.xlsx-large_CNA_annotat-Unnamed_58

Genes (9): LRP12, RBM23, RBM14, UPB1, CLK4, COBLL1, IL37, OVOL1, TRIM54
Column: pone.0142007.s001.xlsx-large_CNA_annotat-Unnamed_59

Genes (9): GLIPR2, COL23A1, UCN, KCNF1, GLI4, MSRB2, PRMT5, AP5B1, PEA15
Column: pone.0142007.s001.xlsx-large_CNA_annotat-Unnamed_60

Genes (12): KAT5, MPV17, AJUBA, CCDC87, IL36RN, CCIN, PHYKPL, SLC38A11, CIMIP5, ARMC3, PHTF1, CASQ1
Column: pone.0142007.s001.xlsx-large_CNA_annotat-Unnamed_61

Genes (10): HNRNPAB, C14orf93, RNASEH2C, SCN3A, RSBN1, ZNF696, IL38, GTF3C2, CTSF, CLTA
Column: pone.0142007.s001.xlsx-large_CNA_annotat-Unnamed_62

Genes (11): SNX17, PSMB5, RNF38, ABRA, SIPA1, ZDHHC24, NHP2, PSD4, CSRNP3, MAFA, ROCK2
Column: pone.0142007.s001.xlsx-large_CNA_annotat-Unnamed_64

Genes (11): GALNT3, PCNX3, MELK, BCL2L15, E2F6, LRRC75B, ZC3H3, PSMB11, ZNF513, RMND5B, IGSF8
Column: pone.0142007.s001.xlsx-large_CNA_annotat-Unnamed_65

Genes (10): AP4B1, CDH24, KCNJ9, GSDMD, PAX5, TTC21B, MAP3K11, SPAG6, PPM1G, PELI3
Column: pone.0142007.s001.xlsx-large_CNA_annotat-Unnamed_66

Genes (10): RSPO2, SCN9A, COMMD3, OLFML3, IFT172, NTSR2, B4GALT7, SUSD2, GRHPR, MRPL11
Column: pone.0142007.s001.xlsx-large_CNA_annotat-Unnamed_68

Genes (12): SCYL1, FNDC4, CEBPE, EIF3E, SYT6, MRPS21, NPAS4, ZBTB5, LPIN1, DNAJC1, PRSS58, CABIN1
Column: pone.0142007.s001.xlsx-large_CNA_annotat-Unnamed_69

Genes (9): XIRP2, YTHDC2, FBXO10, RPRD2, EEF1D, TRIM33, MLLT10, RNF212B, SLAMF9
Column: pone.0142007.s001.xlsx-large_CNA_annotat-Unnamed_71

Genes (11): TAS2R38, PLXDC2, TMEM151A, TRMT10B, ZNF623, CERS6, SLC25A45, PGGT1B, EFS, ENSA, CFAP45
Column: pone.0142007.s001.xlsx-large_CNA_annotat-Unnamed_75

Genes (12): RBKS, CLEC5A, CMTM5, EXOSC3, YIF1A, VSIG8, TIGD3, NOSTRIN, TMEM74, CDK2AP1, CCDC112, GOLPH3L
Column: pone.0142007.s001.xlsx-large_CNA_annotat-Unnamed_76

Genes (12): EPC1, CDC42EP2, AMPD1, G6PC2, MYH7, FEM1C, MAPK15, FCRL6, CTSS, FOSL2, EIF2AK3, NUDCD1
Column: pone.0142007.s001.xlsx-large_CNA_annotat-Unnamed_78

Genes (9): DUSP23, ABCB11, TMED7, KLC2, PRSS37, PLB1, ARNT, SPMIP9, PKHD1L1
Column: pone.0142007.s001.xlsx-large_CNA_annotat-Unnamed_79

Genes (11): CRP, DHRS9, EBAG9, FOXI3, PPP1CB, PACS1, SCRIB, SETDB1, SIKE1, SHB, KIF5B
Column: pone.0142007.s001.xlsx-large_CNA_annotat-Unnamed_80

Genes (11): SF3B2, THNSL2, TAS2R5, ARHGAP12, PUF60, CDO1, CERS2, POLA2, SYBU, SPDYA, LRP2
Column: pone.0142007.s001.xlsx-large_CNA_annotat-Unnamed_81

Genes (9): ALDH1B1, NRBP2, TSHB, OR10J5, TRMT61B, KLHL41, GAL3ST3, FABP1, TAS2R3
Column: pone.0142007.s001.xlsx-large_CNA_annotat-Unnamed_82

Genes (9): SMARCB1, FASTKD1, CATSPER1, IGFBPL1, SSBP1, WDR43, ATG12, ZEB1, C1orf56
Column: pone.0142007.s001.xlsx-large_CNA_annotat-Unnamed_83

Genes (13): TOGARAM2, MINDY1, TSPAN2, PLEC, BANF1, CCDC180, DERL3, ZNF438, OR10J1, CAPN1, SMYD1, PPIG, AP3S1
Column: pone.0142007.s001.xlsx-large_CNA_annotat-Unnamed_84

Genes (9): KCNV1, KLHL23, CD8B, CLIP4, TMOD1, AGK, VANGL1, MLLT11, SART1
Column: pone.0142007.s001.xlsx-large_CNA_annotat-Unnamed_86

Genes (10): SSB, JCAD, CHCHD10, FCER1A, TSTD2, NGDN, COMMD10, SPDYC, ALK, GABPB2
Column: pone.0142007.s001.xlsx-large_CNA_annotat-Unnamed_87

Genes (11): RMND5A, NHLH2, SEMA6A, AP1G2, GRINA, C22orf15, SYVN1, MTPAP, NCBP1, SEMA6C, METTL5
Column: pone.0142007.s001.xlsx-large_CNA_annotat-Unnamed_88

Genes (13): VPREB3, RNF103, CSMD3, BRAF, UBR3, THTPA, VPS51, XPA, SLC22A15, MAP3K8, ACKR1, SPATC1, C11orf68
Column: pone.0142007.s001.xlsx-large_CNA_annotat-Unnamed_89

Genes (9): DHRS2, SP5, KDM3A, MGST3, ADCK2, CCDC85B, LYSMD1, ZNHIT2, BAMBI
Column: pone.0142007.s001.xlsx-large_CNA_annotat-Unnamed_91

Genes (8): VPREB1, FIBP, ZFPL1, SCNM1, DENND2A, REEP1, TRMO, ATP1A1
Column: pone.0142007.s001.xlsx-large_CNA_annotat-Unnamed_92

Genes (9): DTWD2, CTSW, CARMIL3, CD58, HEMGN, TMOD4, MNDA, MRPL35, GAD1
Column: pone.0142007.s001.xlsx-large_CNA_annotat-Unnamed_93

Genes (14): CPNE6, IMMT, MPP7, TRPS1, VPS72, ANP32B, EXOSC4, CDCA5, DMXL1, GORASP2, IGSF3, RAB19, OR6N2, EFEMP2
Column: pone.0142007.s001.xlsx-large_CNA_annotat-Unnamed_94

Genes (12): NANS, NAALADL1, NRL, MUS81, TLK1, OR6N1, ZFTRAF1, TNFAIP8, PIP5K1A, SLC37A3, PTCD3, CD2
Column: pone.0142007.s001.xlsx-large_CNA_annotat-Unnamed_95

Genes (9): CYC1, KDM7A, SAC3D1, CD101, METTL8, OR6K6, POLR1A, PSMD4, PCK2
Column: pone.0142007.s001.xlsx-large_CNA_annotat-Unnamed_96

Genes (12): FITM1, DCAF17, ST3GAL5, HSD17B4, PARP12, EIF3H, WDR97, SNX15, SNX32, TTF2, CORO2A, ZNF687
Column: pone.0142007.s001.xlsx-large_CNA_annotat-Unnamed_97

Genes (10): TBC1D2, PI4KB, CYBRD1, TRIM45, ATOH8, PSME1, ARL2, FAM170A, TBXAS1, UTP23
Column: pone.0142007.s001.xlsx-large_CNA_annotat-Unnamed_98

Genes (8): ARL5B, GABBR2, EMC9, OVOL1, OR6K2, BATF2, RAD21, RFX5
Column: pone.0142007.s001.xlsx-large_CNA_annotat-Unnamed_99

Genes (10): SELENBP1, AP5B1, NSUN6, AARD, ANKS6, MAJIN, PRODH, PSME2, MROH1, VTCN1
Column: pone.0142007.s001.xlsx-large_CNA_annotat-Unnamed_100

Genes (10): CACNB2, TONSL, HIPK2, MAN1A2, GALNT12, KAT5, SLC30A8, IRF9, PSMB4, PPP2R5B
Column: pone.0142007.s001.xlsx-large_CNA_annotat-Unnamed_101

Genes (8): EXT1, TGFBR1, CGN, EHD1, SLC39A12, CLEC2L, USP39, PRR16
Column: pone.0142007.s001.xlsx-large_CNA_annotat-Unnamed_103

Genes (10): ALG2, SNX27, HSF1, SIPA1, SPTA1, ZDHHC8, SAMD12, CDC42BPG, TSSK4, RPS15A
Column: pone.0142007.s001.xlsx-large_CNA_annotat-Unnamed_104

Genes (11): TNFRSF11B, MAP4K2, GDAP2, RANBP1, PCNX3, SFTPB, DGAT1, NEDD8, OR10Z1, CELF3, LUC7L2
Column: pone.0142007.s001.xlsx-large_CNA_annotat-Unnamed_105

Genes (12): WDR3, UBN2, ARL6IP1, RIIAD1, SF1, CATSPERQ, COLEC10, STAM, OR10X1, MAP3K11, TRMT2A, C2orf68
Column: pone.0142007.s001.xlsx-large_CNA_annotat-Unnamed_106

Genes (10): DGCR8, OR6P1, SPAG17, TDRKH, PYGM, TMEM150A, GMPR2, EHBP1L1, HACD1, IFT56
Column: pone.0142007.s001.xlsx-large_CNA_annotat-Unnamed_107

Genes (9): TBX15, RASGRP2, ZC3HAV1, TINF2, OAZ3, OR6Y1, ST8SIA6, RNF181, FBXL6
Column: pone.0142007.s001.xlsx-large_CNA_annotat-Unnamed_108

Genes (10): RORC, VAMP8, ARVCF, ZC3HAV1L, NRXN2, ENPP2, ADCK5, WARS2, SCYL1, TGM1
Column: pone.0142007.s001.xlsx-large_CNA_annotat-Unnamed_109

Genes (11): GGCX, SRFBP1, CPSF1, TAF2, FRMD8, THEM5, HAO2, KIAA1549, TRDMT1, DHRS1, SLC22A12
Column: pone.0142007.s001.xlsx-large_CNA_annotat-Unnamed_110

Genes (10): DSCC1, SLC39A4, THEM4, MAT2A, SLC22A11, GNB1L, TMEM213, LOX, NOP9, CUBN
Column: pone.0142007.s001.xlsx-large_CNA_annotat-Unnamed_111

Genes (9): PLCB3, DEPTOR, ZNF474, TBX1, SVOPL, RSU1, SH2D6, ZNF697, KIFC2
Column: pone.0142007.s001.xlsx-large_CNA_annotat-Unnamed_112

Genes (8): SNX2, TRMT112, MRPL13, S100A11, PPP1R16A, CAPG, HMGCS2, ADCY4
Column: pone.0142007.s001.xlsx-large_CNA_annotat-Unnamed_114

Genes (7): ESRRA, SLC25A45, RIPK3, OR10T2, MTBP, SNX24, ELMOD3
Column: pone.0142007.s001.xlsx-large_CNA_annotat-Unnamed_115

Genes (8): CCM2, SNTB1, CD1E, NFATC4, TIGD3, RETSAT, STX17, KCNK4
Column: pone.0142007.s001.xlsx-large_CNA_annotat-Unnamed_116

Genes (9): CD1B, TCHHL1, NYNRIN, DPF2, GPR137, TGOLN2, MINDY3, CDC45, SLC33A2
Column: pone.0142007.s001.xlsx-large_CNA_annotat-Unnamed_117

Genes (9): TCF7L1, TCHH, C8orf82, CBLN3, HAS2, ITGA8, PPIC, UFD1, CDC42EP2
Column: pone.0142007.s001.xlsx-large_CNA_annotat-Unnamed_118

Genes (7): ARHGAP39, PRDM6, RPTN, SDR39U1, CREB3L2, FKBP2, NMT2
Column: pone.0142007.s001.xlsx-large_CNA_annotat-Unnamed_120

Genes (7): POLA2, HIRA, TRABD2A, RPP38, DGKI, VEGFB, FLG2
Column: pone.0142007.s001.xlsx-large_CNA_annotat-Unnamed_121

Genes (8): FERMT3, ZNF7, CSNK1G3, PTN, CTSG, CRNN, DNAH6, BAAT
Column: pone.0142007.s001.xlsx-large_CNA_annotat-Unnamed_123

Genes (8): STIP1, CAPN1, SUCLG1, ZNF608, ZNF517, MRPL50, CRCT1, CHRM2
Column: pone.0142007.s001.xlsx-large_CNA_annotat-Unnamed_124

Genes (6): ESS2, ZHX2, GZMB, RPL8, ZNF189, MACROD1
Column: pone.0142007.s001.xlsx-large_CNA_annotat-Unnamed_125

Genes (7): KPLCE, ZNF34, ALDOB, STXBP6, FLRT1, MEIG1, DERL1
Column: pone.0142007.s001.xlsx-large_CNA_annotat-Unnamed_126

Genes (8): NOVA1, OTUB1, DGCR2, SPDYC, TBC1D31, ZNF250, PGAP4, DCLRE1C
Column: pone.0142007.s001.xlsx-large_CNA_annotat-Unnamed_127

Genes (8): ZNF16, RNF20, SACK1A, SYVN1, SUV39H2, GRAMD2B, FAM180A, COX8A
Column: pone.0142007.s001.xlsx-large_CNA_annotat-Unnamed_128

Genes (6): GRIN3A, SLC13A4, HSPA14, NAA40, VPS51, ZNF74
Column: pone.0142007.s001.xlsx-large_CNA_annotat-Unnamed_129

Genes (6): ATAD2, CDNF, C8orf33, RCOR2, SCARF2, CYLC2
Column: pone.0142007.s001.xlsx-large_CNA_annotat-Unnamed_130; pone.0142007.s001.xlsx-bacaLgCnaGainLossAnnotat-Unnamed_130

Genes (6): FAM107B, KLHL22, MARK2, ZNHIT2, ALDH7A1, NTAQ1
Column: pone.0142007.s001.xlsx-large_CNA_annotat-Unnamed_131

Genes (6): PHAX, IVL, NUP205, ZFPL1, FOXG1, CHRNB4
Column: pone.0142007.s001.xlsx-large_CNA_annotat-Unnamed_132

Genes (6): FRMD4A, SMC2, CHRNA3, MED15, SPMIP10, SPRR3
Column: pone.0142007.s001.xlsx-large_CNA_annotat-Unnamed_133

Genes (6): SMPD4, NAALADL1, SPINDOC, HYKK, KLHL38, LELP1
Column: pone.0142007.s001.xlsx-large_CNA_annotat-Unnamed_135

Genes (6): PRKD1, OR13C4, WFS1, MEGF10, SNX15, ANXA13
Column: pone.0142007.s001.xlsx-large_CNA_annotat-Unnamed_137

Genes (7): CYREN, OR13C8, P2RX6, PRPF18, FAM91A1, ARL2, G2E3
Column: pone.0142007.s001.xlsx-large_CNA_annotat-Unnamed_138

Genes (9): TMEM140, MAGI3, BEND7, FER1L6, BATF2, SLC7A4, PRRC1, ATL3, LIMCH1
Column: pone.0142007.s001.xlsx-large_CNA_annotat-Unnamed_139

Genes (11): TMEM65, MRPL33, OR13F1, SCFD1, AGBL3, MAJIN, TUBA3C, LRIG2, PHOX2B, CTXN3, SEPHS1
Column: pone.0142007.s001.xlsx-large_CNA_annotat-Unnamed_140

Genes (6): CALD1, THAP7, COCH, RNF139, PPP2R5B, TMEM33
Column: pone.0142007.s001.xlsx-large_CNA_annotat-Unnamed_141

Genes (8): SLC12A2, AIFM3, TAFA3, TATDN1, SLC30A9, STRN3, ETF1, ATG2A
Column: pone.0142007.s001.xlsx-large_CNA_annotat-Unnamed_142

Genes (7): FBN2, EHD1, PPM1J, BPGM, NDUFB9, BEND4, CRKL
Column: pone.0142007.s001.xlsx-large_CNA_annotat-Unnamed_143

Genes (7): MTSS1, CDC42BPG, LGALS12, SLC27A6, RHOC, SNAP29, SHISA3
Column: pone.0142007.s001.xlsx-large_CNA_annotat-Unnamed_144

Genes (7): MAP4K2, PI4KA, ATP8A1, PLAAT5, SQLE, ISOC1, MOV10
Column: pone.0142007.s001.xlsx-large_CNA_annotat-Unnamed_145

Genes (9): HECTD1, SF1, SERPIND1, MCM10, ZNF572, ADAMTS19, OR13D1, GRXCR1, SLC22A10
Column: pone.0142007.s001.xlsx-large_CNA_annotat-Unnamed_146

Paper: PMC4641597 (part 1 of 3)
